Paper: PMC7177540
Gene lists read by software from the paper's tables and supplementary files (Rummagene). Names were converted to human gene symbols, whatever the organism studied; row order is not kept.

Column: ijms-21-02602.nxml--Potential_Target_Genes_Associated_with_the_Mechanism_of_Experimental_DVT
Caption: coagulation pathway as well as plasminogen activator inhibitor-1, the main modulator of fibrinolysis [25,26,27,28,29,30,31,32,33,34,35,36,37] (**Table 1**)  MicroRNAs (miRNAs) reported to regulate hemostatic factorsFGA, FGB, FGGF3F11PROS1TFPISERPINE1
Genes (7): CXCL12, F3, FASLG, IL6, PIK3R2, SRCIN1, SRF
